Gene lists read by software from the paper's tables and supplementary files (Rummagene). Names were converted to human gene symbols, whatever the organism studied; row order is not kept.

Genes (13): SLC6A11 SLC6A14 SLC6A4 SLC6A19 SLC6A8 SLC6A20 SLC6A3 SLC6A13 SLC6A5 SLC6A17 SLC6A2 SLC6A9 SLC6A6
Column: 11064_2021_3410_MOESM1_ESM.xlsx-Ac_number_weblogo-Unnamed_1
Caption: Supplementary file1 (XLSX 19 kb)

Genes (19): SLC6A2 SLC6A8 SLC6A11 SLC6A15 SLC6A4 SLC6A17 SLC6A3 SLC6A14 SLC6A7 SLC6A1 SLC6A20 SLC6A6 SLC6A18 SLC6A5 SLC6A9 SLC6A13 SLC6A19 SLC6A12 SLC6A16
Column: 11064_2021_3410_MOESM1_ESM.xlsx-Ac_number_fig_slc6_tree-SLC6
Caption: Supplementary file1 (XLSX 19 kb)

Paper: PMC8310414
